Paper: PMC9249768
Source: Rummagene, which extracts columns of genes from supplementary tables. Genes are given as human symbols even where the study used another organism, and not in the table's order.

Column: 41408_2022_690_MOESM9_ESM.xlsx-Sheet1-Supplementary_table_7_Expression_of_genes_located_in_the_same_TAD_of_Aes
Caption: populations (Supplementary Fig. 7B). Importantly, the Hi-C [27] data generated from B-lymphocyte cell line GM12**8**  supplementary table 8
Genes (16): APOBEC3B, APOBEC3C, APOBEC3D, APOBEC3F, APOBEC3G, APOBEC3H, CBX6, CBX7, DNAL4, GTPBP1, JOSD1, NPTXR, PDGFB, SUN2, TOMM22, TPPP3
